Paper: PMC10891560
Gene lists read by software from the paper's tables and supplementary files (Rummagene). Names were converted to human gene symbols, whatever the organism studied; row order is not kept.

Column: microorganisms-12-00406.nxml-Table_3-Condition; microorganisms-12-00406.nxml-Table_7-Condition; microorganisms-12-00406.nxml-Table_8-Condition
Genes (8): C12orf57, C2, C3, C4A, C5, C6, C7, C9
